Paper: PMC4991936
Gene lists read by software from the paper's tables and supplementary files (Rummagene). Names were converted to human gene symbols, whatever the organism studied; row order is not kept.

Column: elife-16844-fig1-data2.xlsx-Fig_1B-Unnamed_0
Caption: Source data for Figure 1B.DOI: http://dx.doi.org/10.7554/eLife.16844.005
Genes (5): METAP1D BCL2L11 ZCCHC24 ZNF345 KDM3A

Column: elife-16844-fig1-data1.docx-0-Gene_symbol
Caption: the two populations identified 26 shRNAs whose abundance was significantly enriched >500-fold following detachment (**Figure 1—source data 1**)  List of 26 shRNAs, and the target genes, whose abundance was significantly enriched >500-fold following detachment of MCF10A cells.DOI: http://dx.doi.org/10.7554/eLife.16844.004
Genes (23): DNAJB9 ZNF345 CYP39A1 ADH7 RALBP1 PLEKHG1 FGD5 SENP6 AP4M1 HOXA11 KDM3A SUSD1 VMP1 DNAAF6 RBFOX3 METAP1D DKK1 RNF125 LRIG3 FAM227B ZCCHC24 RFC1 GPC5

Column: elife-16844-fig3-data1.xlsx-Fig_3A-NS_shRNA
Caption: Source data for Figure 3A, C, D and E.DOI: http://dx.doi.org/10.7554/eLife.16844.014
Genes (13): BID BBC3 HUWE1 HRK BAX BAK1 BCL2L11 BOK BIK BAD BNIP3 BNIP3L BMF
